Paper: PMC3808542 (part 2 of 4)
Source: Rummagene, which extracts columns of genes from supplementary tables. Genes are given as human symbols even where the study used another organism, and not in the table's order.

Column: elife01236s001.xlsx-Clusters_D-Unnamed_13
Genes (1446): HADH, DERL1, CUL4A, MAP4K1, DCTPP1, PDLIM1, OXSR1, IMP3, KMT5B, SLFN13, UTP3, BMF, BRK1, CDIP1, TMED10, ATP5PD, SFXN1, MYBL2, CSK, MICOS13, FIBP, CD59, GNB2, CHCHD2, STRN, MRPL16, TBC1D10B, PTP4A2, ACSL5, UBTF, CIAPIN1, CLN6, GOLM2, DUS1L, AKR1A1, RPS21, ALKBH7, PEX11B, PYCR2, RUVBL1, MLX, H2AZ1, ITGA8, ARSA, LETM1, EBP, MXD4, NDUFA2, HNRNPK, IP6K1, TRABD, SENP3, EOLA2, TRAM2, DCAF11, COX6A1, H2AZ2, STK25, CSTB, SCNN1G, TXN2, TMCO1, DUSP22, GGH, GLDC, PIP4K2B, ABHD12, SMARCD1, TCN2, NDUFB6, TFIP11, ANAPC11, FBXL12, POGK, SLC44A1, NCDN, HTATSF1, SHKBP1, RPS10-NUDT3, MZB1, TTPAL, ADIPOR1, ABHD14B, APH1A, INTS5, ARPC1B, TSC22D4, AFG3L2, UQCRC1, RAD50, ATPAF1, ZNF496, TYK2, FAM162A, CIB1, NOP16, GM2A, CERS2, GRK2, RBBP7, ORAI2, SLC20A1, CAPN1, VASP, ATP5MC2, VPS26B, MEF2A, DOT1L, FBRS, FN3KRP, DUT, SERPINI1, TMEM14A, MED25, CCDC149, PGM1, AK3, HECTD3, UBXN6, EXOC3, MAP3K1, ZBED4, ZNF217, EI24, NF2, NDUFC1, STXBP2, CYTH1, RFC4, BTBD2, LMO4, CTPS1, CALCOCO1, PTK2B, RPN2, ECI1, USP42, PTPN18, SYNCRIP, PLP2, DOCK8, NUDT16L1, HSDL1, MYDGF, RBL2, ECD, PPAT, DECR1, PCNX3, WDR11, DNAJC10, COG3, ARMC10, MKI67, RRM1, FUNDC2, SMC1A, HMGN1, UCK1, LILRB4, RTF1, MRPS34, RNASEK, WNT5B, MAF1, PLXNA2, USP19, NOLC1, HNRNPD, PRCP, SIN3A, HDDC2, ERGIC3, HSH2D, PPM1G, PSMB10, PLA2G15, DOLK, CENPF, DLG1, CLPTM1L, MRFAP1L1, UAP1, MUL1, NRAS, SSR2, NDUFS7, ATP1B3, SUN1, TTC7A, HERPUD2, CASC3, GRK6, TOR3A, PDHB, SLC25A4, RAN, CSRP1, GAS2, NHP2, ANKRD10, PPP4R1, POLE4, RBBP4, ATP8B2, NELFB, APRT, PAM, VPS18, MDH2, UNC93B1, DRAP1, MYL6, EIF2AK3, TXNDC17, GTPBP1, MRPL28, QPCT, ARHGEF2, GLRX5, IQGAP2, ANAPC13, FDPS, CHCHD1, C22orf39, TMEM184B, CCDC69, SAMHD1, TBC1D9, LAPTM5, ANXA5, VOPP1, SF3B2, RRP1, MAPKAPK2, FAM111A, DEF6, CELF2, ARHGAP21, CTDSP2, TMEM147, SLC25A39, MDH1, ALCAM, PRKCSH, IFT57, TNK2, CHEK1, MEPCE, PLAAT4, ZCCHC3, TUSC2, GALT, WDR33, MACC1, ZNF282, WRNIP1, TTC38, CDC16, TEX264, PCCB, LAX1, PELP1, TFAM, SAP130, PPIF, NDUFB11, PIGG, ANTKMT, CUL4B, STK26, FBH1, SP100, TNFRSF17, R3HCC1, GALNT10, INSIG1, NUCKS1, ENSA, TSPAN31, ACLY, FMNL1, C1QBP, FAM174B, SAP30L, PCF11, HMGB1, POLD2, CERK, CTSS, MAN1B1, TMCC3, PEX10, SUB1, SRCAP, UTP25, ZNF263, LAS1L, PUS1, TM9SF1, PCYT2, NOL12, ST14, RPL8, PAWR, TOP2A, LTBP3, LIME1, SRSF4, NIPSNAP2, TMEM203, URGCP, SNX17, BRD9, GRN, TMEM129, CLSTN3, TMEM9B, SLC9A6, JCHAIN, ACP6, NDUFA1, PFKFB2, COX8A, HBP1, MIEF1, IVNS1ABP, KDM1A, RAB36, RNPS1, TMEM214, PALM2AKAP2, ATP11B, CFAP410, MMAB, PDIA4, TOMM40, CHID1, PPT1, MRPL34, VKORC1, ARHGAP1, SCYL1, ARPC5, PDCD4, PBXIP1, TMX4, TRIM65, WDR6, NT5C1B-RDH14, PAICS, EFHD2, SLC35H1, SNRPA1, RBM42, SMARCC1, ZBTB1, PRADC1, RAC2, DCAF8, FANCG, ADI1, DCAF12, CTSC, SYVN1, CD38, PQBP1, CYB5R3, COQ9, CETN2, F11R, EXOSC9, GORASP2, SULF2, RABAC1, TMED3, PRDX2, GID8, ARMC6, ATP5IF1, LY9, MRPL11, KDM3B, LEMD2, UBL4A, PRMT7, ELMOD2, RFX5, ARRDC1, CREBL2, CIAO2A, UBALD1, CENPE, CARHSP1, SLC4A2, MAGEA1, PLEKHO1, TADA1, PRDX4, H1-2, ILKAP, P4HB, ARL6IP4, CD53, HK2, APPL2, KLF13, POLR2D, SLC35F2, MRPL23, SLC37A4, PSEN2, CTDNEP1, ALYREF, DNMT1, NUB1, COMTD1, DPP7, ITM2C, FKBP2, SMYD5, SUN2, WDR13, NDUFV1, OS9, SYCP3, CDK2AP2, IRF3, SDHA, GSTK1, GSDMD, AASDHPPT, MANF, WDTC1, MRTO4, DENND3, GRINA, FLII, ITGA3, WASHC3, BCAT2, LAMA5, GABPA, DDX39A, ENTPD6, PLEKHA7, BRIX1, YIF1A, TMEM14C, HMGB2, MCM4, ANKRD13A, DTYMK, COQ8A, RUSF1, ACTR1B, SORT1, TRAF4, CTCF, SLC16A3, ACAP1, SCAMP5, SETDB1, CLASP2, LAGE3, GNPTG, IARS2, KPNB1, MRPL42, DCTN1, ARPC2, POLR1C, BLOC1S1, HBD, CNPY3, CHMP2A, CSNK1E, CCDC50, FHL1, PAK1, URI1, DPM3, SDF4, CANT1, ALDH9A1, CKAP4, NOL7, PLXNB2, SNX20, TELO2, IRF5, SCRIB, RCC1, PYGB, NUCLEOLIN, GTPBP8, NDUFAF3, HDGFL2, ATP1A1, ERCC1, SMC3, KAT8, PPP1R14B, CALM2, PHF23, ABHD13, RRS1, PWP2, DHRS7, TMBIM6, MCRIP2, TIMM29, REEP4, GPR108, PGRMC1, TACC3, ATP6AP1, AP1M1, RAD54L2, THAP7, CCR10, LSP1, SUMF2, RNF145, KDELR2, SVIP, USP10, SLC39A3, LPCAT1, RGS3, METTL26, CD9, MAGOHB, TSPAN7, TMA7, TJP1, UBE2N, CHTOP, CD320, ITGAL, MYL12B, CD74, CASP2, ST3GAL1, MECP2, PDIA6, RUNDC1, OSBPL8, AKNA, RASSF4, RAI1, DBI, UBE2J1, ASH2L, RAP2B, SLC71A2, CIRBP, SPCS3, NAA38, CPT1A, PYGO2, LMNB1, GUK1, NUP93, TNFRSF13B, ARHGDIA, SLC19A1, N4BP3, EMC10, PPRC1, R3HDM4, FBXL3, USF2, DHCR7, PCNA, APEX1, RAP2A, CRTC2, ZBTB7A, RPL35A, TPGS1, SCNN1B, DHX9, NDUFV2, HSF1, PRPF4, TM7SF3, CPSF6, NME3, ZDHHC5, PSD4, DDX24, SLC35F5, GSPT1, SNRNP25, JTB, NAGK, TAF10, MRPL24, EZR, ATAD2, ITM2B, PRR12, HS6ST1, CHMP4B, NDUFB7, EIF3D, NASP, DYNLRB1, SS18, ISG20, TMUB1, EIF3B, PSME1, FKBP8, PDCD5, CDK5RAP3, DKC1, ZNFX1, XPO5, SETBP1, PMPCA, GAS6, TUBG1, PPIA, COL4A4, ATRAID, BRD3, CYP51A1, FDFT1, MGAT4B, DERL3, COX5B, SNRPB, BAP1, EDEM3, NFE2L3, TECR, SLC25A5, MYL12A, DUS3L, KCTD12, SPINT2, STOML2, EIF4G1, RB1, CREB3L2, CDV3, SERBP1, JSRP1, IL6R, MYEOV, HINT2, IMPDH2, TLR4, DPH1, GPAA1, GLCCI1, TXNDC11, TRPC4AP, KDM7A, LMAN2, RPS7, HNRNPF, CTBP1, APPL1, CD151, CRB3, COMMD6, DDOST, CAV2, TCIRG1, ARHGAP30, WDR45B, DDX41, SBF1, CNOT11, ODC1, RER1, KBTBD4, MCM7, REEP3, TMSB10, MOGS, PLEC, PITPNA, ITGB7, TMEM109, PFKL, DUSP4, BLVRA, IAH1, MED16, REEP5, ECE1, GMPPA, TBC1D14, PCM1, CENPB, SIGMAR1, ESYT1, SMAP2, PSIP1, CCAR2, HERC5, OXCT1, KIAA2013, FUS, CBX3, GPRC5D, ALDH18A1, POLE3, GLE1, SF3B3, WDR1, MRPS24, AHCY, NAE1, DUSP23, PKP2, MRPL15, ITPR3, SAMD9, HDGF, DIDO1, PPP1R16B, G3BP2, PSMD7, PATL1, GPX4, HMGN3, TXNDC15, TMEM106C, CD44, IGSF8, POLR1E, ADD1, GMPS, GEMIN7, ZYX, DHX15, NCAPH2, PKN1, TMEM256, P4HTM, B3GAT3, FTSJ1, SGCE, TPST2, CHAMP1, ARF6, AGTRAP, ACTG1, EHBP1L1, NOA1, SNX19, SMARCD2, SUPT16H, NADK2, TUBA1B, TIMP2, CST3, TMED9, HNRNPR, BRD8, TMEM43, CARMIL2, LDB1, CMTR1, NCAPG, SH3GLB2, NUP88, PLEKHJ1, RNASEH2C, MX1, CCR1, TMEM141, PARP1, ORC6, C1orf35, KIFBP, ABR, GPAT4, PNKD, TFDP1, JAKMIP1, TOR1A, SMAD7, SREBF1, PUF60, TMEM14B, TRIM28, AURKAIP1, ZMIZ1, FCHSD2, NXT1, LLGL2, ALG3, MCM2, COPE, UCK2, FASTKD4, TIMM17B, AAMP, PCYOX1L, SEC23B, MAN1A1, SELENOS, LIG3, ABHD17A, VPS25, BSG, CDK9, EXOSC5, FAT1, CHRAC1, PRKCD, ITGAE, AMDHD2, OST4, TPI1, SLC29A1, DNAJB9, INPP4A, NKD2, ADO, AMFR, MGAT1, SLC38A10, UBE2Q1, STARD5, MTMR1, CUEDC2, CENPN, ARID1A, IPO5, COX11, DR1, UBE2D2, CCDC137, MRPL51, MAF, SNX18, MSH6, DENND1C, FAM111B, POLR2H, BTBD1, CFAP97, TP53RK, KDELR1, USP28, DGKD, RIF1, UBE2C, CCM2, GHDC, ABCB10, RPS6KA1, NRROS, HNRNPDL, CPTP, ST3GAL6, YIF1B, SIN3B, ADNP, RECQL, RNF126, TSR3, FRMD8, MCM3, TLNRD1, CNN2, IFNGR2, PBRM1, PI4K2B, UQCC2, PSENEN, NUP85, DHRS13, RABGGTA, TMEM50A, ERP29, CDK1, DDX5, TOP2B, CADM1, TMEM63A, GPRIN3, ATP2A3, TAF6, ARGLU1, FBXW5, PSME3IP1, TRAPPC5, WIPI2, TXNDC5, EHD4, PPIB, LSM14B, CMAS, POLR2I, NIPSNAP1, CARM1, SLC35B2, MCMBP, ATP5F1A, TCF25, SDF2L1, NAXE, YEATS4, MINK1, ACTB, EIF4G2, PRMT2IP, ARF5, STMN1, ABL2, VMA22, MGAT2, IGFLR1, SLC39A8, YWHAH, RAD1, DTL, ANKRD44, NCOA5, TMT1A, SLC5A6, TBCB, DMAC1, NCF4, FMN1, TLE3, RPS19BP1, LIPA, GABARAP, ERAP1, GAR1, GGA2, SEH1L, SUV39H1, KIAA0930, PTPN7, CDK5RAP2, TRAPPC1, XCR1, FAM174C, CLSTN1, RRM2, ZC3H7B, SIVA1, GET1, WDR54, YDJC, ADAM15, ZNF687, NUBP2, LRIG1, MRPL17, SH2D3A, ST8SIA4, GOLPH3, RFC2, PNPLA2, VPS37B, BCKDK, POLD1, EIF2AK4, HNRNPA0, TMEM175, HEATR5B, ARL5A, SRF, ITM2A, LRRC59, LDLR, TMEM9, PIM2, FEN1, FAM50A, TMEM39A, UBALD2, RRP9, TRPV2, MTA2, RPL27, SCARB2, CKAP2, ATXN1L, DDB1, TUT4, COMMD4, PDHA1, COX5A, SP3, RNF187, SLC25A1, PPA2, BTBD3, EXOSC6, ACADM, TRAPPC2L, SYNE3, LGMN, USP36, NSD2, TPM4, ADSS2, SURF2, SERP1, AKAP1, PECR, NXPE3, CYC1, OAZ2, NEK6, FBXO21, RGS14, PCNT, CDKN1B, SCAMP4, TFRC, LSS, TMEM263, EIF4H, NME1-NME2, MCM6, TCF4, UNK, WDR5, JAK1, MFSD12, RBM15B, FANCI, VAV1, CYBA, TASOR, SEMA4B, NCAPG2, CFAP20, SCAP, SEPHS1, PERP, C2CD5, LAMP5, STAT1, RHOQ, MRS2, KRT10, LAMTOR4, ARHGAP45, LRWD1, SRSF8, CARS2, PSPC1, UBIAD1, GNB5, PM20D2, GMFG, ERLIN2, INPPL1, NUSAP1, FPGS, VPS28, ALDOC, TAPBPL, PTPMT1, PPA1, PRELID1, HPS6, P2RX1, CHCHD7, CCNB1, MAGED2, ZBP1, PDCD2L, PDXK, ESYT2, ACAA2, USP1, NAGLU, FMR1, HMGN2, KCNQ1, ERCC3, GMPPB, FASTK, TBC1D9B, ERG28, RUFY1, GLOD4, ACSS1, PIGS, DAPK3, COPS9, SUMO2, LDHA, CHMP7, COX4I1, FYTTD1, FHIT, ARHGAP4, DDX17, CORO7-PAM16, P2RX5, KLHL5, HAGH, WFS1, TRIOBP, PREB, SLC1A4, DAZAP1, ZDHHC2, RNF220, ANKRD52, SRSF9, PTMA, MGAT3, CHPF, VAMP2, TKFC, METAP1, PHF19, SSR3, DCXR, ITPR2, MCM5, ARL6IP5, RASA3, IMPDH1, TXNDC16, TCOF1, PFN1, EDEM1, SEC11A, NME4, GEMIN4, ARF3, RNF103, PLD3, SMARCB1, MAGED1, MTR, ADA2, MYH10, CFAP298, RASSF5, EIF4E2, MAP2K7, TCTN3, FAABTP, SNRNP70, WDR75, GCDH, TSPAN3, SPRYD3, RAF1, CFL1, FLOT2, COPS6, PRPF31, SLC25A36, IMP4, MPG, KLHDC3, TRAPPC6A, PDXDC1, DDX6, ARL6IP6, MLF2, DDX3X, UHMK1, SEC24C, LRRC42, MRFAP1, GMNN, CORO1C, TMED1, SF3B1, NLRP1, GUCD1, TRAF7, DERL2, H2AJ, GUSB, TCF3, HMG20A, GRWD1, UQCR11, HNRNPL, RANBP1, ATG16L2, PPCS, RNH1, TMEM18, HADHA, RRP36, SPOP, ABTB1, RPA3, DPY19L1, ICAM3, ATP5F1D, RNPEP, PTGES2, SFPQ, TMC8, EMB, IER3IP1, HPS1, WAS, HNRNPA1, PDCD2, TADA3, SET, TK2, RNF26, PIK3R2, SURF1, U2AF1, ARL2BP, ISOC1, MARCKS, NEK7, HADHB, SLC61A1, MYBBP1A, STUB1, HEXD, RCC1L, GRSF1, SCD, POP7, DNAJC9, PRPS2, PDK1, GYPC, LAMTOR2, BCL2L2-PABPN1, ETV6, SPSB3, LIG1, DGCR2, HNRNPAB, LRP10, GATD3, FBXL5, TRIP13, POLR3H, DNAJC19, IL16, ENO1, CDC6, RUBCN, LSR, SMC4, NHERF1, SELENOT, GLUL, ADPRS, IPO9, ACTL6A, CAPN7, MDFIC, ECHS1, LANCL1, ELP6, POLDIP2, NDUFS8, EMD, TRIR, AKAP11, SLC41A3, RPUSD2, AKTIP, FBL, HIGD2A, PMVK, ICMT, BCR, REPIN1, ZNF592, XBP1, SASH3, CRIP1, RPL39L, AKT2, PTTG1IP, HMG20B, ZFP91, TATDN2, UNG, PPAN-P2RY11, NUGGC, TMPO, ZNF787, SYNGR2, RAB24, RRBP1, CHAF1A, MIMS1, GLTP, QSOX2, IVD, SRSF1, NOTCH2, MPI, LGALS1, RAB11B, PPM1A, EIF2AK1, VEGFB, SPPL2B, ENDOG, PHRF1, TRPT1, GADD45GIP1, SZRD1, STK17B, LY75-CD302, TYMP, COPG1, PRPSAP1, UBQLN4, ARHGEF1, EIF2D, BAG1, SCAND1, OPTN, ZMYM6, JADE1, PRKACA, NUP210, ST6GALNAC4, CYFIP2, CXCL16, MBD3, EML4, COMMD3-BMI1, IDH2, PLXNC1, TRADD, ELOVL1, LMBRD1, AEN, TRIM47, KHSRP, TBL2, GET4, SHCBP1, ETS1, TRAF3IP3, SEC14L1, NSMCE1, SDC1, NUDCD2, POU2AF1, UROS, SRM, MTMR10, STBD1, RPL15, HDLBP, UGP2, ADAM8, PPP1R35, TMC6, MAP3K11, WNT10A, UBA1, RPL11, RHOT2, RALY, SSU72, TMX1, ATIC, UBE3C, SLC52A2, ARID5A, TRIM25, LCP1, SPIN1, P2RY10, CD63, VAMP8, CRYBB1, YWHAQ, CSE1L, RPA1, EPS15, GET3, PGAM1, ESRRA, PHPT1, NDNF, PTAR1, WDR91, SEMA4A, RASGRP3, TAGLN2, PDPK1, LAT2, GGA1, XRCC5, SLC25A46, NR1H2, PHB2, EZH2, MICAL1, GANAB, DNPH1, CRTAP, GNPAT, SRI, SPINK2, BNIP3L, EMILIN1, H3-3B, OGFR, MYO1C, ACAT1, MESD, MLLT1, FBXL15, PIGT, PPP1CA, KARS1, PPP2R1A, PET100, MFNG, APEH, HDAC5, UBA2, RIPOR1, TPX2, TIMM17A, IFNAR1, ABCA1, POLR3K, SLC25A11, PTPN6, MRPL41, NDUFAF8, ALG2, MCUR1

Column: elife01236s001.xlsx-Clusters_D-Unnamed_17
Genes (641): DDX54, BANF1, SETX, PEPD, YY1, PPM1B, DNM2, PLEKHB1, JUP, CBL, NOM1, FOXRED1, FBXL18, SIAH2, SUPT5H, SRP68, RGL1, RBSN, GTF3C5, RPS25, NIPA2, ATRX, CHLSN, SMIM12, ABRACL, MYCBP2, BASP1, UTP18, PMF1-BGLAP, SLC25A42, AKAP8L, PAIP2, USP3, SLAIN1, RBM3, PABPC4, PABPC1, TPM3, SOD2, FASN, MRTFA, RPL27A, PRMT2, SRSF6, HDAC1, MYH9, TAF15, SNRNP200, ELL, SNX2, NFKBIB, VAPB, DNAJC14, KDM3A, ZGPAT, PRRC2B, TXNDC12, BAD, GRB2, RPS3, LEMD3, QDPR, CCDC57, CRELD2, TMEM245, TRIM44, GALNT2, ARHGAP6, AGFG1, RPL7A, QSOX1, PPP1R2, PICK1, BIVM-ERCC5, RPLP0, RCC2, TRMT61B, ERC1, H1-4, SMARCA4, STK24, RHOA, IRF2BP1, NEDD8-MDP1, RASA1, CSGALNACT1, CCND2, UGDH, PSMF1, RPS15, CLPP, FAM120A, ZNF622, PSME2, TAB1, LDOC1, DTNBP1, RBM8A, CDC42SE2, DIPK1A, RPS28, CTDP1, TRIM35, G6PC3, MAP7, TBCD, FUBP3, NT5DC1, MRPL4, ZNF646, RPL6, ADK, PARVB, SPG7, CAMTA1, NSD3, AEBP2, CSDE1, CHD1L, PMM1, HCFC1, BRPF1, TAF6L, ANP32A, CRK, AKAP8, TMSB4X, RAP1A, PACSIN2, SETD1B, LSM14A, SYMPK, UBE2S, SMG7, CRCP, ATM, URB1, TOP6BL, MYO18A, OCIAD2, LANCL2, ISCA1, TOMM6, EPHX2, DLAT, RASSF1, SH3GL1, PLXNA1, SNRPD1, AP2S1, PPP4R3A, CACTIN, CCDC88B, MRPS26, UBE2I, GPI, AATF, ATXN1, MYOM2, ZFP64, OAT, RABL6, RETREG3, RNF34, SNRPA, EDC3, IKZF3, KDM5B, CHST11, SCAF1, MAGEH1, RPL13, APOBEC3C, MCM3AP, UBLCP1, BACC1, SYAP1, CCDC97, COMMD7, BBLN, STAG1, RELB, SRRM1, TRAPPC12, ODF2, CRKL, MAEA, HELZ2, CC2D1A, VPS16, CHSY1, PGRMC2, GEMIN5, FAU, FTSJ3, EDC4, JUNB, DPP9, PANK2, LARS1, C2orf76, RHOG, SLC25A25, TAF4, HECA, CCDC12, FUCA1, RWDD4, XRN2, ENTPD4, BRD4, USB1, CXXC1, LNPEP, REST, SFT2D1, RNF7, PALD1, PPP2R5D, RPS19, VKORC1L1, OGA, ACOT7, MRPL43, GNAI2, RPL7, MLEC, SDHD, PLIN3, SERPINB6, ANAPC2, DARS1, SAFB2, EXOSC7, PCDH1, ALDH16A1, NFKB1, SGSM3, KIFAP3, DOCK2, NOP53, SPAG7, LSM7, UNC45A, LUC7L2, ZC3H18, H1-10, GIT1, HMGA1, NOL6, HIRA, LMF2, VAC14, LMNB2, PJA1, UPF2, TINF2, CHD4, MVD, HSPBP1, HNRNPUL1, CPSF1, DDX23, PNP, ARMC8, SLC35E1, EEF1A1, PIP4K2A, PPDPF, PPP1CB, MED14, MYCBP, DNAJC8, PBDC1, VHL, CBX1, EEF1D, HMCES, HAUS8, SMG6, SAFB, REXO1, SNX4, PLEKHA2, RAB7A, C1orf21, EIF2B1, LDLRAP1, RPL35, WBP1, PCIF1, MYO1D, PARL, BTBD7, ITPA, STIM2, EEF1B2, SPG11, UTRN, NOC2L, BTG1, OSBPL11, ATP9B, ANP32B, FHOD1, EHD1, COMMD10, RRP12, STAT6, RPS26, PTPN1, PDK3, WASF2, GCN1, NUMA1, RBM15, NEO1, GLG1, NFKBIE, NOL9, STX4, IFI30, INTS1, COX14, TSLIG3A, SESN1, ZDHHC16, SLX9, PEG10, ZDHHC20, INSR, HNRNPA3, NPNT, STK10, MRPL53, YJU2, AP2A2, RPL28, GGCX, ERO1A, QKI, TNS3, CBFB, NAPA, COMMD5, STAU1, NUP133, TMEM248, STAMBP, MAP2K2, DHX57, COMT, EEF2, CCDC14, SUMO3, PPP3CA, PACS1, UQCRH, AUTS2, MRPL20, ACBD6, COX20, POLRMT, PNPO, NOP2, SSBP3, TTC17, RAPH1, CMIP, DESI2, PFAS, CENPC, NARF, HNRNPA2B1, RPL18A, SFT2D2, PKM, TRAPPC10, OTUB1, SYNJ2BP-COX16, VPS41, ARFGAP1, SLC25A22, PIAS4, NDUFS1, NEK9, RPL23A, DENR, YBX3, NPRL3, NOP14, USP53, TIMM50, ABCC1, ZNF652, EPHX1, TUT1, UXS1, HPCAL1, NDUFB3, MBD2, GAK, SMDT1, CAST, PMM2, PIK3R1, MRPS7, KANK1, DENND1B, EHMT1, MPHOSPH8, INCENP, GAB2, UBAP2L, DPY30, PLCG2, CARMIL1, CAPN15, PIGY, CIAO3, GRIPAP1, CARD11, SON, ZER1, C12orf57, CNOT3, TRIM24, ZMAT2, FOXN3, GIT2, SPINT1, ZNF48, CBX5, ACTN4, DNAAF5, RPRD1B, TBL1X, RPL14, VDR, H2AX, EIF3A, BAX, R3HDM1, MED12, GNB1, THOP1, NEK4, SRSF2, ICAM2, GNG7, ZSWIM8, ZNF460, OSBPL2, USE1, XPR1, EIF3K, CAPRIN1, NUDCD3, NOL3, RAVER1, MOB3A, HEATR3, TWSG1, NAP1L4, CIZ1, ZNF121, PDE4DIP, AVL9, UCKL1, GOLGA7, TPRA1, RPL23, ZDHHC3, DEPTOR, ASPSCR1, FAM204A, HEBP1, CCDC88C, SLC25A20, SEPHS2, MTDH, UBAP1, PLEKHM2, RPP25L, TSR2, RPS8, SART1, ANKRD40, ASL, AAAS, TOMM5, KBTBD2, RCSD1, RAD23A, PHIP, ROMO1, C19orf25, METTL25B, IKBKE, RSF1, ATP6V1F, ARLN, RPL41, DDX46, RBCK1, KATNB1, UBP1, GGNBP2, SRSF3, AIRIM, G6PD, ARID1B, MRPL40, CCDC43, CTNNA1, TNRC6B, XRCC1, DDI2, LSM12, RHOC, BRD1, PPP5C, RCHY1, BCKDHB, ZNHIT1, CTNNB1, C1orf174, DNAJC1, HNRNPUL2, HCLS1, ICE1, POGZ, NCKAP1L, MAN2B2, HMOX2, WIPF2, KXD1, RPS16, ATP13A1, ATP5F1E, MEF2D, MPV17, ARID3B, CTSO, TP53, HSD17B4, ZNF296, NTAN1, FOXO3, EXOSC2, ZNF644, MRPS28, CMC1, MAD2L1BP, PPP1R7, MEA1, PIN1, NUP160, TXLNA, UIMC1, VPS33B, UBE2G1, CD99L2, TRUB2, ATP6V1B2, ZNF593, TPD52, TESC, AKAP13, FEM1B, HEXA, PHAX, PEX5, WDR3, LRPAP1, WWP2, CCDC9, DIS3, DBNL, SEC16A, TUFT1, MAT2A, TOMM7, UFC1, ZNF444, BCL2L1, COA4, TGFB1, ACACB, GRHL3, RPL36AL, ANKFY1, ANKIB1, FAM177A1, HP1BP3, IKZF5, RNF168, KMT2E, ASXL1, MICOS10, CCNI, APOBEC3B, PRPF6, TRIM8, GTF3C1, MYO5C, BIN2, RPS15A, RETSAT, ACAD9, H4C3, PLCG1, RBM25, SGPL1, UBE2E3, MPND, PRKCA, FIS1, PWWP2A, CAPZB, TTC3, CABIN1, UBE3A, TBC1D17, FXR2, RABGAP1L, DPP3, PCID2, SIL1, KLHL18, RPLP2, THRAP3, TLN1, FOXN2, PSMD9, DPYD, NDUFA3, MTMR14, CYSTM1, STRBP, EIF4EBP2
